Paper: PMC11586194
Source: Rummagene, which extracts columns of genes from supplementary tables. Genes are given as human symbols even where the study used another organism, and not in the table's order.

Column: DataSheet1.pdf-4-Unnamed_0
Genes (8): TG, PDGFA, NKX2-1, SLC5A5, TPO, ZEB1, DUOX2, PAX8
